Paper: PMC10898066 (part 3 of 3)
Source: Rummagene, which extracts columns of genes from supplementary tables. Genes are given as human symbols even where the study used another organism, and not in the table's order.

Column: 40478_2024_1740_MOESM2_ESM.xlsx-U87MG_SURFME-SYMBOL
Genes (1638): ABCA1, ABCA13, ABCA2, ABCA3, ABCA4, ABCA5, ABCA6, ABCA7, ABCA8, ABCA9, ABCB11, ABCB9, ABCC1, ABCC10, ABCC11, ABCC2, ABCC3, ABCC4, ABCC5, ABCC6, ABCC9, ABCG2, ABCG4, ABCG5, ABCG8, ABHD2, ACKR3, ACKR5, ACP2, ACP4, ACVR1, ACVR1B, ACVR1C, ACVR2A, ACVRL1, ADAM10, ADAM12, ADAM15, ADAM17, ADAM19, ADAM2, ADAM21, ADAM22, ADAM23, ADAM28, ADAM32, ADAM33, ADAM7, ADAM8, ADAM9, ADCY3, ADCY5, ADCY6, ADCY7, ADCY9, ADGRB1, ADGRB2, ADGRE1, ADGRE2, ADGRE3, ADGRF1, ADGRF4, ADGRG1, ADGRG2, ADGRG4, ADGRG6, ADGRG7, ADGRL1, ADGRL2, ADGRV1, ADIPOR1, ADIPOR2, ADORA1, ADORA2A, ADORA2B, ADRA1B, ADRA2A, ADRA2B, ADRB2, ADTRP, AGER, AGTR1, AGTRAP, AIG1, AJAP1, ALCAM, ALG10B, ALK, ALPG, ALPI, ALPL, ALPP, AMIGO1, ANKH, ANO1, ANO10, ANO2, ANO6, ANO7, ANO8, ANO9, ANPEP, ANTXR1, ANTXR2, ANXA1, ANXA2, ANXA4, ANXA5, ANXA9, AOC3, APLP1, APLP2, APMAP, APP, AQP1, AQP11, AQP9, ARMH4, ART1, ASGR1, ASGR2, ASIC1, ASIC3, ASTN2, ATG9A, ATP11A, ATP11C, ATP13A1, ATP13A2, ATP1A1, ATP1A2, ATP1A3, ATP1B1, ATP1B2, ATP1B3, ATP2B1, ATP2B3, ATP2B4, ATP6AP2, ATP6V0A2, ATP7A, ATPAF1, ATRAID, ATRN, ATRNL1, AVPR2, AXL, BACE1, BACE2, BAMBI, BCAN, BDKRB1, BDKRB2, BEST1, BEST3, BEST4, BGN, BMPR1A, BMPR1B, BMPR2, BSG, BST2, BTC, BTLA, BTN1A1, BTN2A1, BTN2A2, BTN3A1, BTN3A3, BTNL3, C11orf24, C11orf87, C14orf132, C19orf38, C1orf159, C1orf210, C3AR1, C5AR1, C5orf15, CA12, CA4, CA9, CABP7, CACHD1, CACNA1A, CACNA1C, CACNA1G, CACNA1I, CACNA1S, CACNG1, CACNG4, CACNG6, CACNG8, CADM1, CADM4, CALCRL, CALHM2, CALHM5, CALN1, CASD1, CATSPER1, CATSPER2, CATSPERE, CBARP, CCR1, CCR10, CCR2, CCR6, CCR9, CD109, CD14, CD151, CD163, CD163L1, CD164, CD180, CD1B, CD1C, CD1E, CD2, CD200, CD207, CD22, CD24, CD248, CD276, CD300C, CD300LG, CD320, CD33, CD34, CD38, CD40, CD44, CD46, CD47, CD52, CD53, CD55, CD58, CD59, CD6, CD63, CD68, CD69, CD70, CD72, CD74, CD79A, CD79B, CD80, CD81, CD82, CD83, CD84, CD86, CD9, CD99, CD99L2, CDC50A, CDCP1, CDH10, CDH11, CDH13, CDH15, CDH17, CDH18, CDH19, CDH2, CDH20, CDH23, CDH24, CDH26, CDH7, CDH9, CDHR2, CEACAM21, CEACAM4, CELSR2, CELSR3, CEMIP2, CFL1, CFTR, CHL1, CHODL, CHPT1, CHRNA1, CHRNA10, CHRNA2, CHRNA3, CHRNA5, CHRNA9, CHRNB1, CHRNB3, CHRNB4, CHRNE, CKAP4, CLCA2, CLCN3, CLDN1, CLDN10, CLDN11, CLDN12, CLDN14, CLDN19, CLDN20, CLDN22, CLDN23, CLDN4, CLDN7, CLDN8, CLDN9, CLDND1, CLEC10A, CLEC17A, CLEC2B, CLEC2D, CLEC4A, CLEC4E, CLEC6A, CLMP, CLN3, CLPTM1, CLRN1, CLSTN1, CLSTN3, CLTRN, CMKLR2, CMTM6, CNNM2, CNNM3, CNNM4, CNR1, CNST, CNTN5, CNTNAP1, COL13A1, COL23A1, COMT, CPD, CPM, CR1, CR2, CRB3, CRELD1, CRHR1, CRHR2, CRIM1, CRLF2, CSF1, CSF1R, CSF2RA, CSMD1, CSMD2, CSMD3, CSPG4, CSPG5, CTNS, CX3CL1, CX3CR1, CXCR1, CXCR2, CXCR3, CYSLTR1, DAG1, DAGLA, DAGLB, DCBLD1, DCBLD2, DCC, DDR1, DDR2, DGCR2, DIO3, DISP1, DISP2, DNER, DPP4, DPP6, DRD3, DRD4, DSC2, DSC3, DSCAM, DSG1, DSG2, DUOX1, DYNAP, EBAG9, EBP, ECE1, ECSCR, EDA2R, EDNRA, EDNRB, EFNA4, EFNB1, EFNB2, EGF, EGFR, ELAPOR1, ELAPOR2, EMP1, EMP3, ENG, ENPEP, ENPP1, ENPP4, ENPP5, ENPP7, ENTPD2, ENTPD3, ENTPD6, ENTREP3, EPCAM, EPHA10, EPHA2, EPHA3, EPHA4, EPHA5, EPHA8, EPHB1, EPHB2, EPHB4, EPOR, ERBB2, ERBB3, EREG, ERMAP, ERMP1, ERVW-1, ESYT3, EVA1C, EVC, EVI2A, EVI2B, F11R, F2R, F2RL1, F2RL2, F3, FAIM2, FAM168B, FAM171A1, FAM171B, FAM174A, FAM234A, FAP, FAS, FAT1, FAT3, FAT4, FCAR, FCER1G, FCGR2A, FCGR2B, FCGR3A, FCGR3B, FCGRT, FCRL2, FCRL5, FGFR1, FGFR3, FGFRL1, FKRP, FLRT2, FLRT3, FLT3LG, FLVCR1, FLVCR2, FNDC4, FNDC5, FOLR1, FOLR3, FPR1, FRAS1, FRRS1, FURIN, FXYD1, FZD1, FZD10, FZD2, FZD3, FZD4, FZD5, FZD6, FZD7, FZD8, GABBR1, GABRA2, GABRA3, GABRB1, GABRB3, GABRE, GAS1, GCGR, GDPD5, GFRA2, GGT1, GGT7, GHR, GINM1, GJA1, GJA5, GJB2, GJB4, GJC1, GJC2, GJC3, GLDN, GLIPR1, GLIPR1L1, GLMP, GLRB, GP1BA, GP6, GPA33, GPBAR1, GPC1, GPC2, GPC5, GPC6, GPER1, GPIHBP1, GPM6A, GPNMB, GPR107, GPR108, GPR137, GPR137B, GPR137C, GPR143, GPR146, GPR153, GPR155, GPR156, GPR161, GPR162, GPR173, GPR176, GPR179, GPR180, GPR183, GPR19, GPR20, GPR21, GPR3, GPR34, GPR37, GPR52, GPR55, GPR63, GPR65, GPR68, GPR84, GPRC5A, GPRC5B, GPRC5C, GRAMD1B, GRIA3, GRIK1, GRIK2, GRIK5, GRIN1, GRIN2A, GRIN2B, GRIN3A, GRM1, GRM2, GRM7, GRM8, GRPR, GSG1, HAS1, HAS2, HAS3, HAVCR2, HBEGF, HCN2, HCN3, HCN4, HCRTR2, HCST, HEG1, HEPACAM, HJV, HLA-B, HLA-C, HLA-DMB, HLA-DOA, HLA-DOB, HLA-DPA1, HLA-DPB1, HLA-DQA1, HLA-DRA, HLA-DRB1, HLA-DRB3, HLA-DRB4, HLA-DRB5, HLA-E, HLA-G, HM13, HRH1, HSP90AA1, HSP90AB1, HSPA2, HTR1E, HTR2A, HTR3B, HTR7, HVCN1, HYAL2, HYAL4, ICAM1, ICAM3, ICAM4, ICAM5, ICOS, ICOSLG, IFITM1, IFITM2, IFITM3, IFNAR1, IFNAR2, IFNGR1, IFNGR2, IFNLR1, IGDCC4, IGF2R, IGFLR1, IGSF11, IGSF3, IGSF8, IGSF9B, IL10RB, IL11RA, IL12RB1, IL13RA1, IL13RA2, IL15RA, IL17RA, IL17RC, IL17RD, IL18R1, IL1R1, IL1R2, IL1RAP, IL20RB, IL21R, IL27RA, IL2RA, IL2RB, IL33R, IL3RA, IL5RA, IL6R, IL6ST, IL7R, ILDR1, IMPG2, IRAG1, ITFG1, ITGA1, ITGA10, ITGA11, ITGA2, ITGA2B, ITGA3, ITGA4, ITGA5, ITGA7, ITGA8, ITGA9, ITGAE, ITGAV, ITGAX, ITGB1, ITGB2, ITGB3, ITGB5, ITGB7, ITM2B, ITM2C, ITPRIP, JAG1, JAG2, JAM2, JAM3, JAML, KCNA1, KCNA6, KCNB2, KCND2, KCNG1, KCNJ10, KCNJ16, KCNJ4, KCNK5, KCNMA1, KCNMB2, KCNMB3, KCNMB4, KCNQ2, KCNQ3, KCNS1, KCNS3, KCNT2, KCNV2, KIAA0319, KIAA0319L, KIAA1549L, KIR2DL5A, KIR2DS3, KIR3DL1, KIR3DL2, KIRREL1, KIT, KITLG, KLB, KLRC1, KLRC2, KLRC3, KLRF1, KLRG1, KREMEN1, KREMEN2, L1CAM, LAIR1, LAMP1, LAMP2, LAMP3, LAT, LAT2, LAYN, LCT, LDLR, LDLRAD3, LEPR, LGR4, LGR6, LHFPL1, LHFPL4, LIFR, LILRA5, LILRB1, LILRB4, LILRB5, LIME1, LINGO1, LINGO2, LMAN2, LMAN2L, LMBR1, LMBR1L, LMBRD1, LMBRD2, LNPEP, LPAR1, LPAR2, LPAR3, LPAR4, LPAR5, LPAR6, LRFN3, LRFN4, LRFN5, LRIG1, LRIG2, LRIG3, LRP1, LRP10, LRP11, LRP12, LRP1B, LRP4, LRP6, LRP8, LRRC15, LRRC25, LRRC26, LRRC32, LRRC37A3, LRRC37B, LRRC4B, LRRC8A, LRRC8C, LRRC8D, LRRC8E, LRRN1, LRRN3, LRRN4CL, LRRTM4, LSAMP, LSMEM1, LSR, LTB4R, LTBR, LY6E, LY6G5C, LY6G6C, LY6H, LY9, LYPD2, LYPD3, LYPD4, LYPD5, LYPD6, LYPD6B, LYSMD3, LYVE1, M6PR, MAG, MAGT1, MAMDC4, MANSC1, MARCO, MARVELD1, MC1R, MCAM, MCHR1, MCHR2, MCOLN1, MCOLN2, MCOLN3, MDGA1, MDGA2, MEGF10, MEGF8, MEGF9, MERTK, MET, MFAP3, MFAP3L, MFSD11, MFSD12, MFSD2A, MFSD6, MFSD6L, MFSD8, MICA, MICB, MILR1, MINAR1, MIP, MME, MMP14, MMP16, MMP24, MMP25, MPEG1, MPL, MPZ, MPZL1, MPZL2, MR1, MRC2, MRGPRE, MRGPRF, MS4A1, MS4A6A, MSR1, MUC1, MUC12, MUC16, MUC4, MUCL3, MXRA8, MYADM, MYOF, NAALAD2, NAGPA, NALCN, NCAM1, NCAM2, NCMAP, NCR3LG1, NCSTN, NECTIN1, NECTIN2, NECTIN3, NEMP1, NEO1, NETO1, NETO2, NFASC, NIPA1, NIPA2, NIPAL1, NIPAL2, NIPAL3, NIPAL4, NKAIN2, NLGN1, NLGN2, NLGN4X, NOTCH1, NOTCH2, NOTCH3, NOTCH4, NOX1, NPC1, NPFFR2, NPR1, NPR2, NPR3, NPSR1, NPTN, NPTXR, NPY1R, NPY5R, NRCAM, NRG1, NRG2, NRG3, NRG4, NRN1, NRP1, NRP2, NRROS, NRXN2, NRXN3, NT5E, NTNG1, NTRK2, NTRK3, NTSR2, OMG, OPN3, OPRD1, OPRM1, OR10A7, OR10AD1, OR10AG1, OR10H2, OR10H3, OR10H4, OR10J1, OR10W1, OR11A1, OR11G2, OR12D2, OR14C36, OR1B1, OR1D4, OR1J2, OR1L8, OR2A14, OR2A25, OR2A5, OR2B2, OR2H2, OR2T11, OR2T33, OR2T6, OR2W3, OR2Z1, OR4C12, OR4C13, OR4D10, OR4K13, OR4L1, OR4N2, OR51B5, OR51E2, OR51T1, OR52B6, OR52N2, OR52N5, OR56B1, OR5AP2, OR5AS1, OR5C1, OR5D16, OR5D18, OR5F1, OR5K4, OR5M8, OR5P3, OR6Y1, OR7G1, OR7G2, OR7G3, OR8H2, OR8J3, OR8K5, OR9A4, OR9I1, ORAI1, OSMR, OSTM1, OXTR, P2RX1, P2RX3, P2RX4, P2RX6, P2RX7, P2RY1, P2RY13, P2RY6, P2RY8, P4HB, PACC1, PAG1, PAM, PANX1, PANX2, PAQR5, PAQR7, PAQR8, PARM1, PCDH1, PCDH10, PCDH11X, PCDH17, PCDH18, PCDH20, PCDH7, PCDH9, PCDHA11, PCDHA12, PCDHA5, PCDHA9, PCDHAC2, PCDHB10, PCDHB12, PCDHB13, PCDHB14, PCDHB16, PCDHB2, PCDHB3, PCDHB4, PCDHB5, PCDHB6, PCDHB9, PCDHGA1, PCDHGA10, PCDHGA12, PCDHGA9, PCDHGB1, PCDHGC3, PCNX1, PCNX2, PCSK5, PDCD1LG2, PDGFRA, PDGFRB, PDPN, PECAM1, PGAP1, PGAP6, PHEX, PIEZO1, PIEZO2, PIGO, PIGT, PIK3IP1, PILRA, PKD1, PKD1L1, PKD1L2, PKD2, PKD2L1, PKDREJ, PKHD1L1, PLAU, PLAUR, PLD5, PLGRKT, PLP1, PLPP1, PLPP2, PLPP3, PLPP5, PLPPR1, PLPPR4, PLSCR1, PLXDC1, PLXDC2, PLXNA1, PLXNA2, PLXNA3, PLXNB2, PLXNB3, PLXND1, PMEL, PMEPA1, PMP22, PODXL, POPDC1, PRLR, PRNP, PROCR, PROKR2, PROM1, PRR7, PRRG2, PRRG4, PRRT1, PRRT2, PRRT3, PRSS55, PRSS8, PRTG, PSCA, PSEN1, PSEN2, PTAFR, PTCHD4, PTGER1, PTGER2, PTGER3, PTGER4, PTGFR, PTGFRN, PTH1R, PTH2R, PTK7, PTPRB, PTPRC, PTPRD, PTPRE, PTPRF, PTPRG, PTPRH, PTPRJ, PTPRK, PTPRM, PTPRN, PTPRN2, PTPRR, PTPRS, PTPRT, PTPRU, PTTG1IP, PVR, QRFPR, QSOX1, QSOX2, RAET1E, RAET1G, RAMP2, RECK, RELL1, RELT, RET, RGMA, RGMB, RGR, RHBDF2, RHBDL2, RNF128, RNF13, RNF130, RNF149, RNF150, RNF167, RNFT1, ROBO1, ROBO3, ROS1, RPN1, RPRM, RTN4R, RTN4RL1, RTN4RL2, RTP1, RYK, S1PR1, S1PR3, S1PR4, SCAMP5, SCAP, SCARA3, SCARB1, SCARB2, SCARF1, SCARF2, SCN1B, SCN2A, SCN3A, SCN9A, SCNN1D, SDC1, SDC2, SDC4, SDK2, SECTM1, SELE, SELL, SEMA4A, SEMA4B, SEMA4C, SEMA4D, SEMA4F, SEMA4G, SEMA5A, SEMA6A, SEMA6B, SEMA6C, SEMA6D, SEMA7A, SERINC1, SERINC2, SERINC3, SERINC5, SGCB, SGCD, SGCE, SGCG, SHISA4, SHISAL1, SIDT2, SIGLEC12, SIGLEC15, SIGLEC6, SIGLEC7, SIGLEC9, SIRPA, SIT1, SLAMF7, SLAMF8, SLAMF9, SLC10A3, SLC10A7, SLC11A2, SLC12A2, SLC12A4, SLC12A5, SLC12A6, SLC12A8, SLC12A9, SLC13A1, SLC13A2, SLC13A3, SLC14A1, SLC15A3, SLC15A4, SLC16A12, SLC16A2, SLC16A3, SLC16A4, SLC16A5, SLC16A6, SLC16A7, SLC17A9, SLC18A1, SLC19A1, SLC19A2, SLC19A3, SLC1A1, SLC1A2, SLC1A3, SLC1A4, SLC1A5, SLC1A7, SLC20A2, SLC22A1, SLC22A15, SLC22A17, SLC22A23, SLC22A4, SLC22A5, SLC22A6, SLC23A1, SLC23A2, SLC24A1, SLC24A2, SLC24A4, SLC26A1, SLC26A11, SLC26A2, SLC26A4, SLC26A5, SLC26A6, SLC26A7, SLC26A8, SLC26A9, SLC27A1, SLC27A6, SLC28A1, SLC29A1, SLC29A2, SLC29A3, SLC29A4, SLC2A1, SLC2A10, SLC2A11, SLC2A12, SLC2A14, SLC2A3, SLC2A5, SLC2A6, SLC2A8, SLC30A1, SLC30A5, SLC30A6, SLC30A7, SLC31A1, SLC33A1, SLC34A2, SLC35A5, SLC35F4, SLC35G1, SLC35G2, SLC36A1, SLC36A4, SLC37A3, SLC37A4, SLC38A1, SLC38A11, SLC38A12, SLC38A2, SLC38A4, SLC38A5, SLC38A8, SLC38A9, SLC39A1, SLC39A10, SLC39A11, SLC39A14, SLC39A3, SLC39A4, SLC39A6, SLC39A8, SLC39A9, SLC3A2, SLC41A1, SLC41A2, SLC41A3, SLC43A1, SLC43A2, SLC43A3, SLC44A1, SLC44A2, SLC44A3, SLC44A4, SLC45A2, SLC46A1, SLC46A2, SLC46A3, SLC47A1, SLC47A2, SLC49A3, SLC49A4, SLC4A2, SLC4A3, SLC4A4, SLC4A5, SLC4A7, SLC4A8, SLC52A2, SLC5A1, SLC5A10, SLC5A12, SLC5A6, SLC5A9, SLC60A1, SLC61A1, SLC66A1, SLC67A1, SLC6A11, SLC6A12, SLC6A15, SLC6A16, SLC6A17, SLC6A20, SLC6A6, SLC6A7, SLC6A8, SLC6A9, SLC71A1, SLC7A1, SLC7A11, SLC7A3, SLC7A4, SLC7A5, SLC7A6, SLC7A9, SLC8A3, SLC8B1, SLC9A1, SLC9A2, SLC9A3, SLC9A4, SLC9A6, SLC9A7, SLC9D1, SLCO1B1, SLCO1C1, SLCO2B1, SLCO3A1, SLCO4A1, SLITRK1, SLITRK3, SLITRK5, SLITRK6, SLMAP, SMAGP, SMPDL3B, SORCS1, SORT1, SPACA1, SPN, SPNS2, SPPL2A, SPPL2B, SPRN, SSPN, SSR1, SSTR1, SSTR2, SSTR3, STIM1, STIMATE, STS, STT3B, STX1A, SUCO, SUSD1, SUSD2, SUSD5, SUSD6, SV2A, SV2B, SYNDIG1, SYPL1, SYT15, TAAR1, TAAR2, TAAR5, TAAR8, TACR2, TACR3, TACSTD2, TAS2R10, TAS2R20, TAS2R39, TAS2R41, TAS2R43, TBXA2R, TCIRG1, TCTN2, TCTN3, TEK, TENM4, TFPI, TFRC, TGFA, TGFBR1, TGFBR2, TGFBR3, TGOLN2, THBS1, THSD1, TIGIT, TLCD1, TLR1, TLR3, TLR4, TLR8, TM4SF1, TM4SF18, TM4SF19, TM7SF3, TM9SF1, TM9SF2, TM9SF3, TM9SF4, TMC3, TMC4, TMC5, TMC7, TMED1, TMED7, TMEFF2, TMEM106B, TMEM108, TMEM116, TMEM117, TMEM119, TMEM120A, TMEM123, TMEM131L, TMEM132A, TMEM132B, TMEM132D, TMEM134, TMEM140, TMEM145, TMEM150A, TMEM150B, TMEM150C, TMEM154, TMEM156, TMEM158, TMEM161A, TMEM169, TMEM170B, TMEM171, TMEM179B, TMEM182, TMEM200A, TMEM217, TMEM219, TMEM222, TMEM229B, TMEM233, TMEM245, TMEM255A, TMEM255B, TMEM256, TMEM26, TMEM273, TMEM44, TMEM59, TMEM62, TMEM63A, TMEM63B, TMEM65, TMEM67, TMEM79, TMEM87A, TMEM87B, TMEM89, TMEM8B, TMEM9, TMEM91, TMEM98, TMEM9B, TMIGD1, TMPRSS11A, TMPRSS11B, TMPRSS12, TMPRSS13, TMPRSS15, TMPRSS4, TMPRSS7, TMX1, TMX2, TMX3, TMX4, TNF, TNFRSF10A, TNFRSF10B, TNFRSF10C, TNFRSF10D, TNFRSF11A, TNFRSF12A, TNFRSF14, TNFRSF18, TNFRSF19, TNFRSF1A, TNFRSF1B, TNFRSF21, TNFRSF25, TNFRSF4, TNFRSF8, TNFRSF9, TNFSF10, TNFSF11, TNFSF12, TNFSF13B, TNFSF14, TNFSF15, TNFSF4, TNFSF8, TP53I13, TPBG, TPCN1, TPRA1, TRABD2A, TRAT1, TREM1, TREM2, TREML1, TRPC4, TRPC5, TRPM3, TRPM4, TRPM7, TRPM8, TRPV1, TRPV2, TRPV4, TSPAN1, TSPAN10, TSPAN12, TSPAN13, TSPAN14, TSPAN15, TSPAN17, TSPAN3, TSPAN31, TSPAN32, TSPAN33, TSPAN4, TSPAN5, TSPAN6, TSPAN7, TSPAN8, TSPAN9, TTYH3, TXNDC15, TYRO3, UBAC2, UGT8, ULBP1, ULBP2, UMOD, UNC5B, UNC5C, UPK1A, UPK1B, UPK3A, VANGL1, VASN, VCAM1, VIPR1, VLDLR, VMP1, VN1R2, VN1R4, VNN2, VSIG2, VSTM4, XCR1, XKR3, XKR8, XPNPEP2, XPR1, ZAN, ZDHHC11, ZDHHC21, ZDHHC5, ZFYVE27, ZNRF3, ZP1, ZPLD1

Column: 40478_2024_1740_MOESM4_ESM.xlsx-Primary_SURFME-Symbol
Genes (662): ABCA2, ABCA3, ABCA6, ABCB5, ABCC1, ABCC3, ABCC4, ACKR3, ACP2, ACVR2A, ADAM10, ADAM12, ADAM15, ADAM17, ADAM19, ADAM2, ADAM22, ADAM23, ADAM9, ADCYAP1R1, ADGRB1, ADGRB2, ADGRB3, ADGRE5, ADGRG1, ADGRG6, ADGRL1, ADGRL2, ADGRL3, ALCAM, ALK, AMIGO2, ANO6, ANO8, ANPEP, ANTXR1, ANTXR2, ANXA1, ANXA2, ANXA4, ANXA5, APCDD1, APLP2, APMAP, APP, ASIC1, ASIC2, ASTN1, ATG9A, ATP11A, ATP11C, ATP13A1, ATP13A3, ATP1A1, ATP1A2, ATP1A3, ATP1B1, ATP1B2, ATP1B3, ATP2B1, ATP2B2, ATP2B4, ATP6V0A2, ATP7A, ATRN, AXL, AZGP1, BCAM, BCAN, BMPR2, BSG, BTN2A1, BTN3A3, CA12, CA14, CA9, CACHD1, CACNA1C, CACNG4, CACNG5, CACNG7, CACNG8, CADM1, CADM2, CADM3, CADM4, CALCRL, CBARP, CCRL2, CD109, CD151, CD200, CD274, CD276, CD320, CD34, CD40, CD44, CD46, CD47, CD58, CD59, CD63, CD70, CD74, CD81, CD9, CD99, CD99L2, CDC50A, CDH11, CDH13, CDH2, CDH4, CDH6, CELSR1, CELSR2, CELSR3, CEMIP2, CFL1, CHL1, CHRM3, CKAP4, CLCN3, CLDN12, CLDND1, CLPTM1, CNNM3, CNNM4, CNTFR, CNTN1, CNTNAP1, CNTNAP2, CNTNAP3B, CNTNAP4, COLEC12, COMT, CPD, CPM, CRB1, CRB2, CRELD1, CRIM1, CSPG4, CSPG5, CX3CL1, CX3CR1, CXADR, DAG1, DAGLB, DCBLD1, DCBLD2, DCC, DCHS1, DDR1, DDR2, DGCR2, DLL1, DLL3, DNER, DPP10, DPP6, DSC1, DSG1, DSG2, DYSF, EBP, ECE1, EDNRB, EFNA2, EFNB1, EFNB2, EFNB3, EGFR, ELFN1, ENPP1, ENTPD1, ENTPD2, EPHA2, EPHA3, EPHA4, EPHB2, EPHB3, EPHB4, ERBB2, ERMP1, EVC2, F11R, F2, F2R, F3, FAM168B, FAM171A1, FAM171A2, FAM234A, FAS, FAT1, FAT3, FCGRT, FGFR1, FGFR2, FGFRL1, FLRT3, FLVCR1, FOLH1, FOLR1, FREM2, FXYD6, FZD1, FZD2, FZD3, FZD5, FZD6, FZD7, FZD8, GAS1, GDPD2, GJA1, GJB1, GJC1, GLIPR1, GLRB, GPC1, GPC2, GPC4, GPC6, GPM6A, GPM6B, GPR107, GPR158, GPR161, GPR19, GPR39, GPRC5B, GRAMD1B, GRID1, GRIK3, GRIN2D, GRM3, HEG1, HEPACAM, HFE, HLA-A, HLA-B, HLA-C, HLA-DMB, HLA-DPA1, HLA-DPB1, HLA-DQA1, HLA-DQB1, HLA-DRA, HLA-DRB1, HLA-DRB3, HLA-F, HM13, HRH1, HSP90AA1, HSP90AB1, HSPA2, HSPA5, HSPA8, HYAL2, ICAM1, ICAM5, IFNGR1, IGDCC4, IGF1R, IGF2R, IGSF11, IGSF3, IGSF8, IGSF9B, IL17RD, IL1RAP, IL6ST, INSR, ITFG1, ITGA1, ITGA11, ITGA2, ITGA2B, ITGA3, ITGA4, ITGA5, ITGA6, ITGA7, ITGAV, ITGB1, ITGB3, ITGB4, ITGB5, ITGB8, ITM2B, ITM2C, ITPRIP, JAG1, JAM2, JAM3, KCNMA1, KIAA1549L, KIRREL1, KIRREL3, L1CAM, LAMP1, LAMP2, LDLR, LDLRAD3, LGR4, LIFR, LINGO1, LMAN2, LMBRD1, LMBRD2, LNPEP, LPAR1, LPL, LRFN1, LRFN3, LRFN4, LRIG1, LRIG2, LRP1, LRP10, LRP2, LRP3, LRP4, LRP6, LRP8, LRRC4, LRRC4B, LRRC8A, LRRC8C, LRRC8D, LRRC8E, LRRN1, LRRTM2, LRRTM3, LSAMP, LY75, LYNX1, M6PR, MAG, MAGT1, MCAM, MCOLN1, MDGA2, MEGF10, MEGF11, MEGF8, MEGF9, MET, MFSD6, MICA, MICB, MMP14, MMP16, MOG, MPZ, MPZL1, MRC2, MSLN, MYADM, MYOF, NAGPA, NCAM1, NCAM2, NCSTN, NECTIN1, NECTIN2, NECTIN3, NEGR1, NEMP1, NEO1, NETO2, NFASC, NGFR, NLGN1, NLGN2, NLGN3, NLGN4X, NLGN4Y, NOTCH1, NOTCH2, NOTCH3, NPC1, NPTN, NRCAM, NRG1, NRP1, NRP2, NT5E, NTM, NTRK2, NTRK3, NUP210, OCLN, OPCML, OPRD1, OR4K3, OR5D14, ORAI1, P2RX7, P4HB, PACC1, PCDH1, PCDH10, PCDH15, PCDH20, PCDH9, PCDHB10, PCDHB14, PCDHB2, PCDHGB2, PCDHGB7, PCDHGC3, PCDHGC4, PDGFRA, PDGFRB, PGAP1, PIEZO1, PIGR, PIGT, PKD2, PLA2R1, PLAU, PLP1, PLPP1, PLPP3, PLSCR1, PLXNA1, PLXNA2, PLXNA3, PLXNA4, PLXNB1, PLXNB2, PLXNB3, PLXND1, PODXL, PODXL2, PRNP, PROCR, PROM1, PRRT3, PSEN1, PTCH1, PTGFRN, PTH2R, PTK7, PTPRA, PTPRD, PTPRE, PTPRF, PTPRG, PTPRJ, PTPRK, PTPRS, PTPRZ1, PTTG1IP, PVR, QSOX1, QSOX2, RELL1, RGMA, RGMB, RHBDF2, RNF13, RNF130, RNF149, RNF150, RNF167, ROBO1, ROBO2, RPN1, RTN4R, RTN4RL2, S1PR2, S1PR3, SCAP, SCARB1, SCARB2, SCARF2, SCN11A, SCN1A, SCN2A, SDC1, SDC3, SDC4, SDK1, SEMA4B, SEMA4C, SEMA4D, SEMA4G, SEMA5A, SEMA5B, SEMA6A, SEMA6D, SERINC5, SEZ6L2, SGCB, SGCD, SGCE, SHISA4, SIRPA, SLC12A2, SLC12A4, SLC12A6, SLC12A7, SLC12A9, SLC14A1, SLC15A2, SLC16A1, SLC16A2, SLC16A3, SLC16A7, SLC19A1, SLC1A1, SLC1A2, SLC1A3, SLC1A4, SLC1A5, SLC20A2, SLC22A17, SLC22A23, SLC22A4, SLC23A2, SLC26A2, SLC27A1, SLC29A2, SLC2A1, SLC2A3, SLC30A1, SLC30A6, SLC30A7, SLC31A1, SLC33A1, SLC34A3, SLC36A4, SLC38A1, SLC38A2, SLC38A3, SLC39A10, SLC39A12, SLC39A14, SLC39A6, SLC3A2, SLC43A3, SLC44A1, SLC44A2, SLC46A1, SLC49A4, SLC4A11, SLC4A2, SLC4A3, SLC4A4, SLC4A5, SLC4A7, SLC4A8, SLC52A2, SLC5A3, SLC5A6, SLC67A1, SLC6A11, SLC6A6, SLC6A8, SLC7A1, SLC7A11, SLC7A2, SLC7A5, SLC7A6, SLC8A2, SLC9A1, SLC9A6, SLC9A7, SLCO2A1, SLCO3A1, SLCO4A1, SLITRK2, SLITRK6, SLMAP, SMO, SORCS1, SORL1, SORT1, SPPL2A, SPPL2B, SSR1, STBD1, STIM1, STT3B, SUSD2, SV2A, SYP, SYPL1, TACR1, TENM1, TENM2, TENM3, TENM4, TFRC, TGFBR3, THBS1, THSD1, THY1, TLR7, TM7SF3, TM9SF3, TMED7, TMEFF1, TMEM106B, TMEM108, TMEM120A, TMEM132A, TMEM132B, TMEM158, TMEM178B, TMEM245, TMEM255A, TMEM59, TMEM63A, TMEM63B, TMEM65, TMEM67, TMEM9, TMEM9B, TMPRSS3, TMX1, TMX2, TMX3, TMX4, TNFRSF10B, TNFRSF19, TNFRSF21, TPBG, TPCN1, TRPM4, TSPAN11, TSPAN14, TSPAN3, TSPAN4, TSPAN6, TSPAN9, TTYH1, TTYH2, TTYH3, TXNDC15, TYRO3, UBAC2, UGT8, ULBP2, UNC5D, VANGL2, VASN, VCAM1, VIPR1, VLDLR, VMP1, VSIG1, VSIG10, VSIR, VSTM4, XPR1, ZDHHC5

Column: 40478_2024_1740_MOESM4_ESM.xlsx-U87MG_SURFME-Symbol
Genes (310): ABCA1, ABCC1, ABCC4, ABCC5, ACVR1, ADAM10, ADAM12, ADAM15, ADAM17, ADAM8, ADAM9, ADGRE5, ADGRG1, AGTRAP, ALCAM, ANO6, ANTXR1, ANTXR2, ANXA1, ANXA2, ANXA5, APP, ATG9A, ATP11C, ATP13A1, ATP13A3, ATP13A5, ATP1A1, ATP1A3, ATP1B1, ATP1B3, ATP2B1, ATP2B4, ATP7A, AXL, AZGP1, BSG, BTN2A1, BTN3A2, CA12, CA9, CALHM2, CCRL2, CD109, CD151, CD180, CD276, CD302, CD320, CD40, CD44, CD46, CD47, CD55, CD59, CD70, CD81, CD82, CD9, CD99, CD99L2, CDC50A, CDH13, CDH15, CDH2, CELSR3, CEMIP2, CFL1, CKAP4, CLCN3, CLDN12, CLMP, CLPTM1, CNNM4, COMT, CPD, CSF1, CSPG4, DAG1, DAGLB, DCBLD2, DDR2, DPP4, DSC1, DSG1, DSG2, ECE1, EFNB2, EGFR, ELAPOR1, ENG, ENPP1, EPHA2, EPHB2, EVI2A, EVI2B, F11R, F2, F3, FAM171A1, FAM234A, FAP, FAS, FLRT2, FPR1, FZD6, GGT7, GJA1, GLIPR1, GLMP, GLRB, GPC1, GPC6, GPR107, GPR39, GPR68, GPRC5A, HAS1, HEG1, HFE, HLA-A, HLA-B, HLA-C, HLA-DRA, HLA-DRB1, HLA-DRB5, HSP90AA1, HSP90AB1, HSPA5, HSPA8, ICAM1, ICOSLG, IGF2R, IGSF8, IL10RB, IL17RA, IL17RD, IL6ST, ITFG1, ITGA1, ITGA11, ITGA2, ITGA3, ITGA5, ITGAV, ITGB1, ITGB3, ITGB5, ITM2C, JAM2, JAM3, KIRREL1, LAMP1, LAMP2, LAYN, LDLR, LMBRD1, LMBRD2, LNPEP, LRIG1, LRP1, LRP8, LRRC15, LRRC8A, LRRC8E, M6PR, MCAM, MET, MFSD6, MME, MMP14, MPZL1, MRC2, MUC17, MXRA8, MYADM, MYOF, NAGPA, NCAM1, NCSTN, NECTIN2, NECTIN3, NEGR1, NEMP1, NEO1, NFASC, NOTCH2, NPC1, NPR2, NPTN, NRG1, NRP1, NRP2, NT5E, OSMR, P2RX7, P4HB, PCDH12, PCDH7, PCDHB9, PCDHGC3, PDCD1LG2, PDGFRB, PIEZO1, PIGT, PLAU, PLAUR, PLXNA1, PLXNB2, PODXL, PRNP, PROCR, PRRT3, PTGFRN, PTPRE, PTPRK, PTTG1IP, PVR, QSOX2, RELL1, RHBDF2, ROBO1, RPN1, RTN4RL2, SCARB2, SCN11A, SDC1, SDC4, SEMA4B, SEMA7A, SEZ6L2, SGCD, SIGLEC15, SIRPA, SLC12A2, SLC12A4, SLC16A1, SLC16A3, SLC16A7, SLC19A1, SLC1A1, SLC1A3, SLC1A4, SLC1A5, SLC20A2, SLC22A23, SLC26A2, SLC2A1, SLC2A3, SLC30A1, SLC30A7, SLC38A1, SLC38A2, SLC38A9, SLC39A14, SLC39A6, SLC3A2, SLC43A3, SLC44A1, SLC4A2, SLC4A4, SLC4A7, SLC4A8, SLC52A2, SLC5A3, SLC5A6, SLC60A2, SLC6A6, SLC7A1, SLC7A11, SLC7A5, SLC7A6, SLC9A1, SLC9A6, SLCO4A1, SPPL2A, STBD1, STIM1, STT3B, SV2A, SYPL1, TBXA2R, TENM3, TFPI, TFRC, TM9SF3, TM9SF4, TMEM106B, TMEM120A, TMEM123, TMEM132A, TMEM59, TMEM63A, TMEM63B, TMEM9B, TMX1, TMX2, TMX3, TNFRSF10B, TPBG, TPCN1, TSPAN14, TSPAN4, TTYH3, TXNDC15, VASN, VLDLR, VSTM4, XPR1, ZDHHC5

Column: 40478_2024_1740_MOESM4_ESM.xlsx-U3065MG_SURFME-Symbol
Genes (344): ABCG2, ACP2, ADAM10, ADAM15, ADAM17, ADAM2, ADAM23, ADAM9, ADCY2, ADCY6, ADGRB1, ADGRB3, ADGRG1, ADGRG6, ADGRL1, ADGRL3, ADGRV1, ALCAM, ALK, AMN, ANO6, ANTXR1, ANXA1, ANXA2, ANXA5, APLP1, APMAP, APP, AQP4, ASIC2, ASTN1, ATG9A, ATP11A, ATP11C, ATP13A1, ATP1A1, ATP1A3, ATP1B1, ATP1B3, ATP2B1, ATP2B4, ATP7A, ATRN, AXL, BCAM, BCAN, BMPR2, BSG, BTN2A1, CACHD1, CADM1, CADM2, CADM4, CALCRL, CD151, CD180, CD276, CD44, CD46, CD47, CD59, CD63, CD9, CD99, CD99L2, CDC50A, CDH2, CDH23, CDH4, CELSR1, CELSR2, CELSR3, CFL1, CKAP4, CLCN3, CLDN12, CLPTM1, CNNM3, CNNM4, CNTFR, CNTN1, CNTNAP1, COLEC12, COMT, CPD, CPM, CRB2, CSPG4, CSPG5, CX3CL1, CXADR, CXCR4, DAG1, DCBLD2, DCHS1, DDR1, DDR2, DLL3, DNER, DPP6, DSG1, ECE1, EDNRB, EFNB1, EFNB2, EFNB3, EGFR, ELFN1, ENPP1, EPHA2, EPHA3, EPHA4, EPHB1, EPHB2, EPHB3, EPHB4, ERBB2, F2R, FAM171A1, FAM171A2, FAM171B, FAM234A, FGFRL1, FLRT1, FLRT3, FREM2, FZD7, GDPD2, GGT7, GJB1, GLIPR1, GPC1, GPC4, GPM6B, GPNMB, GPR158, GRID1, HEPACAM, HLA-A, HLA-B, HLA-C, HLA-DPB1, HLA-DRA, HLA-DRB1, HLA-DRB3, HLA-DRB5, HM13, HSP90AA1, HSP90AB1, HSPA5, HSPA8, HYAL2, IGDCC4, IGF1R, IGF2R, IGSF3, IGSF8, IL13RA2, IL1RAP, IL1RAPL2, IL6ST, INSR, ITFG1, ITGA2, ITGA2B, ITGA3, ITGA5, ITGA6, ITGA7, ITGAV, ITGB1, ITGB4, ITGB5, ITGB8, ITM2C, ITPRIP, JAG1, JAM2, JAM3, KIAA1549L, KIRREL1, LDLR, LNPEP, LPAR1, LRFN1, LRFN3, LRFN4, LRIG1, LRP1, LRP8, LRRC4B, LRRC8A, LRRC8D, LRRN2, LRRTM2, LSAMP, LYNX1, MAGT1, MCAM, MDGA2, MEGF10, MEGF8, MEGF9, MET, MMP14, MPZL1, MRC2, MYADM, MYOF, NCAM1, NCAM2, NCSTN, NECTIN1, NECTIN2, NECTIN3, NEMP1, NEO1, NETO2, NFASC, NGFR, NLGN1, NLGN2, NLGN3, NLGN4X, NOTCH1, NOTCH2, NOTCH3, NPC1, NPTN, NRCAM, NRP2, NTM, NTRK2, NTRK3, NTSR1, NUP210, OCLN, OPCML, P2RX7, P4HB, PCDH1, PCDHGC3, PDGFRA, PIEZO1, PIGO, PIGT, PKD2, PLAUR, PLPP3, PLXNA1, PLXNA3, PLXNA4, PLXNB1, PLXNB2, PLXNB3, PODXL, PODXL2, PRRT3, PTGFRN, PTH2R, PTK7, PTPRA, PTPRF, PTPRG, PTPRJ, PTPRK, PTPRS, PTPRZ1, PTTG1IP, PVR, QSOX2, RELL1, RGMA, ROBO1, RPN1, SCAP, SCARA3, SCARB1, SCARB2, SCARF2, SCN1A, SDC1, SDC4, SDK1, SEMA4F, SEMA5A, SEMA6D, SEZ6L2, SIRPA, SLC12A2, SLC12A4, SLC12A6, SLC12A7, SLC12A9, SLC16A1, SLC19A1, SLC1A3, SLC1A4, SLC22A5, SLC2A1, SLC30A1, SLC39A14, SLC3A2, SLC44A1, SLC44A2, SLC4A2, SLC4A4, SLC4A7, SLC4A8, SLC52A2, SLC6A11, SLC7A5, SLC8A3, SLMAP, SMO, SORCS3, SORL1, SORT1, SPPL2A, STT3B, SV2A, TACR1, TBXA2R, TENM4, TFRC, THY1, TM9SF3, TMEM120A, TMEM132A, TMEM132B, TMEM59, TMEM63B, TMEM67, TMEM9B, TMX3, TNFRSF10B, TPBG, TTYH1, TTYH2, TTYH3, TYRO3, VASN, XPR1, ZDHHC5
